Paper: PMC9357618
Gene lists read by software from the paper's tables and supplementary files (Rummagene). Names were converted to human gene symbols, whatever the organism studied; row order is not kept.

Column: CAS-113-2575-s001.docx-0-EMT1
Caption: data were obtained from The Cancer Genome Atlas (TCGA) dataset. Details are shown in **Tables S1 and S2**  Table S1‐S3  Click here for additional data file
Genes (8): CDH1, CLDN3, CLDN4, CLDN7, TWIST1, VIM, ZEB1, ZEB2

Column: CAS-113-2575-s001.docx-0-EMT2
Caption: data were obtained from The Cancer Genome Atlas (TCGA) dataset. Details are shown in **Tables S1 and S2**  Table S1‐S3  Click here for additional data file
Genes (7): AXL, FAP, LOXL2, ROR2, TAGLN, TWIST2, WNT5A

Column: CAS-113-2575-s001.docx-0-EMT3
Caption: data were obtained from The Cancer Genome Atlas (TCGA) dataset. Details are shown in **Tables S1 and S2**  Table S1‐S3  Click here for additional data file
Genes (6): FOXF1, GATA6, SOX9, TWIST1, ZEB1, ZEB2

Column: CAS-113-2575-s001.docx-0-Pan-F-TBRS
Caption: data were obtained from The Cancer Genome Atlas (TCGA) dataset. Details are shown in **Tables S1 and S2**  Table S1‐S3  Click here for additional data file
Genes (19): ACTA2, ACTG2, ADAM12, ADAM19, CCN2, CNN1, COL4A1, CTPS1, FSTL3, HSPB1, IGFBP3, PXDC1, RFLNB, SEMA7A, SH3PXD2A, TAGLN, TGFBI, TNS1, TPM1

Column: CAS-113-2575-s001.docx-0-Wnt_target
Caption: data were obtained from The Cancer Genome Atlas (TCGA) dataset. Details are shown in **Tables S1 and S2**  Table S1‐S3  Click here for additional data file
Genes (5): EFNB3, MYC, SH3PXD2A, TCF12, VEGFA
